Paper: PMC11093393
Gene lists read by software from the paper's tables and supplementary files (Rummagene). Names were converted to human gene symbols, whatever the organism studied; row order is not kept.

Column: pbio.3002620.s003.pdf-0-ARID2
Genes (27): ANK1 ATRX CNOT6 DLGAP1 ELL FCHSD2 FMR1 FNBP1 INF2 KDM4C LDB2 MAP3K5 MAP7D1 MAST3 MED13 NEFH PHRF1 PLCL2 PTP4A1 PTPRF RAPH1 SETDB1 SHF SREK1 STK3 USP8 XK
